Paper: PMC4160387
Source: Rummagene, which extracts columns of genes from supplementary tables. Genes are given as human symbols even where the study used another organism, and not in the table's order.

Column: v1.xml-Table_1-Target
Genes (6): ETS2 EXTL2 LRIG1 RASSF3 EDN2 FOXA1
